Paper: PMC7153329
Source: Rummagene, which extracts columns of genes from supplementary tables. Genes are given as human symbols even where the study used another organism, and not in the table's order.

Column: main.nxml--Immune_response_gene_coding_for_cytokine
Caption: Double-stranded RNA is also recognized by the cytoplasmic receptors RIG-I and MDA5. **Table 10.1**  Important immune-response genes pertaining to antiviral immunityRIG-IMDA5TNF-αIFN-αISG20CCL19TLR3TLR7IFN-γBos taurus CCR7MCP-1IL-8CXCL10CXCL9IFN-βIRF3NF-κBLGP2
Genes (11): CCL19, CCL2, CXCL10, CXCL9, DHX58, IFIH1, IRF3, ISG20, RIGI, TLR3, TLR7
